Paper: PMC6547541 (part 5 of 20)
Source: Rummagene, which extracts columns of genes from supplementary tables. Genes are given as human symbols even where the study used another organism, and not in the table's order.

Column: 13059_2019_1713_MOESM2_ESM.xlsx-PageRank_DN-Unnamed_45
Caption: regulatory changes that are invisible to current analytical approaches. Thus, we generated healthy and T**2**  MSigDB enrichments for gene sets with altered centrality. (XLSX 14300 kb)
Genes (126): ZNF655, NFKBIB, PTK2B, RUVBL2, TCF19, MACROH2A2, RPL7, U2AF2, FBXW11, PSMB10, NME2, MAP3K5, IGF2, TNFRSF1B, SMAD1, HAMP, TSKU, PRKDC, PLA2G1B, STRAP, NR2F6, MTA1, IRF7, LGR4, TRIM38, SOX8, TICAM1, PRKCSH, MAF1, ZFHX3, VTN, MGRN1, ZNF513, SSB, EGFR, MED12, PNRC1, POLD1, WDR5, ZNF592, REL, KDM6A, IRAK1, TRIM11, RPS2, POM121, PDPK1, MYBL2, KAT5, RNF40, HIF1A, HGS, MORF4L1, S1PR1, TFE3, SAMHD1, MED25, PRKD2, RGS2, JUN, OTUD7B, NCOA2, EIF2AK3, BUD23, TRIM24, HNRNPA0, RTF1, PKIG, VARS2, TIPARP, USP16, TEAD4, RPL9, RPL39, ZFP36, PIWIL4, OVOL1, ITGA6, PINK1, MKNK1, NOS1, RHOG, TRIM62, SLC9A1, NFYC, MED1, NFKB2, MYC, SMARCB1, P2RY1, PRDM16, ZNF362, SRSF9, NKX6-1, TCF3, NR2F2, MTA2, NEDD4L, NFIA, SMYD3, POLDIP3, TRIB2, MNT, TARBP2, PROX1, ZNF768, SMO, TAF8, LMNA, SIRT6, ZBTB16, NOP2, RBM14, RBM8A, SORBS3, SETD1B, HINT1, TRAF7, XRCC6, THRAP3, STAT1, RAF1, TAF15, PIM1, SUB1, SRPK1

Column: 13059_2019_1713_MOESM2_ESM.xlsx-PageRank_DN-Unnamed_46
Caption: regulatory changes that are invisible to current analytical approaches. Thus, we generated healthy and T**2**  MSigDB enrichments for gene sets with altered centrality. (XLSX 14300 kb)
Genes (123): MTA2, PPRC1, ZMIZ2, NSD3, ZBTB7A, RUVBL2, MED12, STK16, IFI16, SSB, TSKU, MECP2, MAP3K5, KIAA1958, MAVS, LEFTY1, RBM39, RPS2, SAMHD1, SRPK1, TNIP2, RHOG, YAP1, SATB1, STAT1, PIM1, ZNF362, NME2, XRCC6, HMGA1, SMARCD3, PRKDC, SOX8, NCOA2, NR2F2, PIWIL2, TFPT, PBX1, RNF40, POM121, TET2, NFYC, S1PR1, LTF, SMYD3, PTPA, LMNA, EIF2AK4, NPNT, TADA3, U2AF2, MYBL2, SCYL1, P2RY1, WWC1, RGS2, SETD7, EGLN2, KAT5, PTPN22, TCF3, NKX6-1, TRIM8, KLF6, SORBS3, RNF41, IRF5, USP16, SMARCD1, PNRC1, LSM14A, POLR2H, SMAD6, SPRED2, SAV1, RPL7, PTK2B, PAWR, MACROH2A2, TRIM62, ZBTB16, STRAP, SLC9A1, ZFP36, NOS1, MED31, RPLP0, ZNF710, ZNF597, PDPK1, JUN, IGF2, SIX3, SMG5, NAA60, HMG20B, UBXN2A, PROX1, TNFSF13, PLA2G1B, PRKD2, HAMP, RAF1, NFKBIL1, MYC, RBPJ, TNFRSF1B, VTN, INPPL1, MYBBP1A, MKNK2, TCF7L1, NFKB2, PINK1, MRTFA, TRIM24, MKKS, RLIM, TICAM1, IRF7, ORC1, KDM2A, HNRNPUL1

Column: 13059_2019_1713_MOESM2_ESM.xlsx-PageRank_DN-Unnamed_47
Caption: regulatory changes that are invisible to current analytical approaches. Thus, we generated healthy and T**2**  MSigDB enrichments for gene sets with altered centrality. (XLSX 14300 kb)
Genes (112): TGIF2, REL, MECP2, EP300, SMARCD1, RAF1, POU6F2, TRADD, PATZ1, MYBBP1A, S1PR1, U2AF2, XRCC6, STAT1, RPS6KB2, PLA2G10, SAV1, ELAVL1, PKIG, RPL9, NCOA2, MYC, NR2F6, KAT5, PTPN22, LEPR, ZFHX3, RB1CC1, TRIM8, SETD1B, PDPK1, NR2F2, TADA3, RPL7, SALL2, PTPA, NOS1, ZNF710, IFI16, PTK2B, ZNF205, MAML1, LSM14A, RNH1, HAMP, ELP1, LTF, TCF3, KDM6A, TAF11, PRR13, USP16, SRSF9, IREB2, ZNF219, SPRED2, TP53INP1, NOP2, SNRPA, MNAT1, MRTFA, LMNA, SMARCD3, TRIM38, LBH, PRKDC, PRDM16, SFPQ, MAN2B1, ZNF611, TEAD4, PCK1, TNFRSF1B, MEGF8, RGS2, PIM1, TRAF7, MED1, NME2, SIRT6, RBM14, P2RY1, HCFC1, TFPT, SMAD6, RNF41, SUPT5H, SEC16B, IRF7, NKX6-1, IGF2, PAWR, PIWIL4, BUD23, SATB1, TNIP2, RAB27A, RBM15B, MED10, VTN, TET2, STRAP, MNT, YAP1, RTF1, JUN, SMO, KLF6, USP21, TRIB2, NUP85, PRKD2

Column: 13059_2019_1713_MOESM2_ESM.xlsx-PageRank_DN-Unnamed_48
Caption: regulatory changes that are invisible to current analytical approaches. Thus, we generated healthy and T**2**  MSigDB enrichments for gene sets with altered centrality. (XLSX 14300 kb)
Genes (110): MET, PDPK1, USP21, RNF41, TAF6, RPLP0, MAP2K3, RGS2, ZNF362, NOS1, PAWR, TRAF7, KHSRP, SAV1, ERCC3, PCK1, PIM1, SMARCD3, PSMB10, MTA1, POFUT1, TRIM11, TRIM8, RPL39, RBM14, EP300, ZSCAN21, TRIM24, ZBTB16, NEDD4L, PRKD2, VTN, TNIP2, KLF6, RAB27A, STAT1, ZBTB22, STRAP, PINK1, RBPJ, TRIM62, MEGF8, ELP1, SMO, TSPAN8, LGR4, SRPK1, SNRNP70, TRIM38, MYC, TRIB2, MED1, PRCC, RNF40, MAP3K5, LSM14A, OLIG1, IGF2, TICAM1, ZNF618, PRKDC, RUVBL2, SOX8, MED25, SMAD6, TARBP2, SALL2, YAP1, TCF3, RAF1, MYBL2, SRSF9, SETD7, PTK2B, POLDIP3, ZNF460, HES6, NR2F6, MECP2, SMAD1, USP16, SATB1, PLA2G10, ITGA6, SCYL1, SIX3, MED12, NPNT, MNT, HCFC1, NR2F2, RBX1, NSD3, PTPN22, NUP85, RBM39, SUPT5H, SETD1B, THRAP3, SLC9A1, ORC1, ILK, P2RY1, SIRT6, TAF11, LTF, LMNA, NFE2L3, WWC1, KAT5

Column: 13059_2019_1713_MOESM2_ESM.xlsx-PageRank_DN-Unnamed_49
Caption: regulatory changes that are invisible to current analytical approaches. Thus, we generated healthy and T**2**  MSigDB enrichments for gene sets with altered centrality. (XLSX 14300 kb)
Genes (102): SFPQ, MAP3K5, SLC9A1, SMAD6, ILK, ZNF592, SMAD1, PRKDC, ZNF205, RAF1, LEFTY1, JUN, SOX8, PIR, P2RY1, POLD1, HIF1A, SETD7, PDPK1, ZNF219, RGS2, TAF6, NME2, NR2F6, TOP1, TCF3, SMO, PTPA, SRPK1, LSM14A, TNIP2, PROX1, ZFHX3, TET2, TRIM11, KDM2A, PARP10, ZNF664, TRADD, MICAL2, SSB, TRIM24, PPRC1, SMARCD1, TAF8, RPL7, NFIA, RHOG, TAF11, STAT1, MTA2, ERF, NFE2L3, ZNF655, REL, RPS2, RUVBL2, MECP2, HES6, U2AF2, NR5A2, TRIM38, PTK2B, NPAS2, SMYD3, RNF40, ERCC3, MAVS, YAP1, MYC, RBM14, TRIM62, SATB1, MAML1, NSD3, LTF, POLDIP3, PINK1, ZFP36, PSMB10, MED1, PRKD2, MNT, LMNA, THRAP3, SIX3, PRDM16, SIRT6, NCOA2, OVOL1, RBM8A, POLR2H, NFYC, SIRT7, IRAK1, TARBP2, MNX1, USP21, PTPN22, TNFRSF1B, PIM1, RBPJ

Column: 13059_2019_1713_MOESM2_ESM.xlsx-PageRank_DN-Unnamed_50
Caption: regulatory changes that are invisible to current analytical approaches. Thus, we generated healthy and T**2**  MSigDB enrichments for gene sets with altered centrality. (XLSX 14300 kb)
Genes (105): SMARCD3, IRAK1, U2AF2, RNF40, ITGA6, NR5A2, RNF25, PSMB10, RPL7, RUVBL2, NFKB2, HIF1A, UBXN2A, SIX3, PTK2B, PROX1, SEC16B, RB1CC1, SMARCB1, SMG5, SETD7, SMAD6, MYBL2, TADA3, PBX1, MED22, RAF1, TFE3, SIRT6, LTF, STAT1, NKX6-1, PDPK1, RGS2, POU2AF1, NR2F2, SCAP, PTPN22, MICAL2, THRAP3, MTA1, NFKBIB, SMARCA2, SIRT7, MORF4L1, POM121, NCOA2, YAP1, ZBTB22, ONECUT1, RPS6KB2, TARBP2, PINK1, PRKDC, SFPQ, ESR1, JUN, SOX8, PAWR, PIM1, TRIM8, SPRED2, RPLP0, ZNF676, MED12, WWC1, RPL9, PLA2G10, UBAP2, ZMIZ2, SMAD1, RPS2, TFAM, MED1, H1-2, MECP2, ZFHX3, PRDM16, MRTFA, VTN, POLR2H, RHOG, RBM39, TRADD, PLA2G1B, TNIP2, ZXDB, MAVS, TAF8, NACC1, TCF3, TRIM38, KLF6, XRCC6, RTF1, LEPR, LMNA, KANK2, RPL39, TGIF2, TET2, ERP29, NFIA, STK16, MKKS

Column: 13059_2019_1713_MOESM2_ESM.xlsx-PageRank_DN-Unnamed_51
Caption: regulatory changes that are invisible to current analytical approaches. Thus, we generated healthy and T**2**  MSigDB enrichments for gene sets with altered centrality. (XLSX 14300 kb)
Genes (93): JUN, PPRC1, TRIM8, SLC9A1, POFUT1, OTX1, KAT5, PINK1, SEC16B, SIRT7, MEGF8, PRKCSH, PTPA, ZFP36, SMARCD1, SFPQ, MGRN1, SMYD3, YAP1, MAP3K5, SAFB2, MECP2, MTA2, TRIM62, TCF7L1, NFKBIL1, NME2, PSMB10, LEFTY1, RNF40, TICAM1, MET, MAF1, RUVBL2, REL, PROX1, TRIB2, IRF7, H2AC6, RBM14, MRTFB, PIM1, RBPJ, ETS1, TAF11, TARBP2, RPLP0, TRADD, STAT1, ZFHX3, RHOG, RB1CC1, NFKB2, PDPK1, TFPT, PAWR, ZMIZ2, MNT, NFE2L3, THRAP3, USP16, NOS1, MTA1, ESR1, RTF1, SAMHD1, SMAD6, LMNA, PLA2G10, PRDM16, ZBTB26, HIRA, PRKDC, POU2AF1, SIRT6, PTK2B, SMARCB1, NFXL1, TIPARP, ZSCAN21, MKNK2, TOP1, SRSF9, MYC, SMARCD3, RGS2, TNFRSF1B, RAF1, POLD1, MED1, NR2F6, SMO, SMARCA2

Column: 13059_2019_1713_MOESM2_ESM.xlsx-PageRank_DN-Unnamed_52
Caption: regulatory changes that are invisible to current analytical approaches. Thus, we generated healthy and T**2**  MSigDB enrichments for gene sets with altered centrality. (XLSX 14300 kb)
Genes (99): MNX1, ETS1, SNAPC5, RNF41, STRAP, F2RL1, MYC, PTPA, MAVS, TNFRSF1B, SMARCB1, SMARCA2, KDM2A, MNT, RBM14, MAP3K5, MYBBP1A, NCOA2, MKNK2, PTK2B, PTPN22, MTA2, JUN, XRCC6, NPNT, LMNA, MET, TNFSF13, THRAP3, MRTFB, SIRT7, SIRT6, TCF3, RAF1, SOX8, NFIA, SMAD1, TICAM1, SALL2, NFKBIB, PCK1, MAML1, PRKD2, RTF1, STAT1, SPRED2, TRAF7, RHOG, RB1CC1, RPL9, HMGA1, TCF7L1, ZNF205, PRDM16, USP21, TRIM8, H1-2, NR5A2, SMO, TFAM, SMARCD3, TP53INP1, NFXL1, PRKDC, SIX3, MED10, RGS2, RAB27A, NOS1, OVOL1, NFYC, F2, SCRT2, RUVBL2, WWC1, PIWIL2, PSMB10, SORBS3, RBM39, LEFTY1, TBL1Y, TRIM24, SF3B4, NSD3, NOP2, SCYL1, PINK1, KAT5, TSKU, NKX6-1, U2AF2, RALY, RPS2, ZBTB16, TOP1, SMAD6, ZBTB3, POLD1, MEGF8

Column: 13059_2019_1713_MOESM2_ESM.xlsx-PageRank_DN-Unnamed_53
Caption: regulatory changes that are invisible to current analytical approaches. Thus, we generated healthy and T**2**  MSigDB enrichments for gene sets with altered centrality. (XLSX 14300 kb)
Genes (87): TARBP2, NPNT, SMARCA2, F2RL1, KDM6A, MET, P2RY1, TRIM38, LANCL2, SIX3, TRIM8, HNRNPR, TNFRSF1B, MAP2K3, NKX6-1, ZNF362, SCYL1, PLA2G1B, SATB1, RBM14, F12, TOP1, PKIG, TNFSF13, TRIB2, PRKDC, PDPK1, RUVBL2, TOB2, PRCC, MYBL2, NEDD4L, LEFTY1, NFE2L3, MED12, PTPN22, MED1, MKKS, ZFHX3, RBPJ, SMYD3, MNAT1, STAT1, SMARCB1, PATZ1, SIRT7, SFPQ, RAF1, MTA1, SOX8, SRPK1, ZFP36, TICAM1, SLC9A1, TFAM, XRCC6, LTF, RGS2, NFKB2, SAMHD1, NOS1, PLA2G10, YAP1, TRADD, PRKD2, ZNF205, STRAP, TIPARP, USP16, RBX1, SRCAP, FGF10, SAV1, PROX1, SNRPA, MYC, SSB, H2AC6, S1PR1, ONECUT1, ZNF208, SMO, PTK2B, RBM8A, TFPT, OTUD7B, SMAD6

Column: 13059_2019_1713_MOESM2_ESM.xlsx-PageRank_DN-Unnamed_54
Caption: regulatory changes that are invisible to current analytical approaches. Thus, we generated healthy and T**2**  MSigDB enrichments for gene sets with altered centrality. (XLSX 14300 kb)
Genes (91): SSB, SMARCD1, ZNF597, RALY, SRSF9, PSMB10, TBL1Y, TARBP2, NFXL1, TICAM1, SORBS3, MAP3K5, PAWR, RAF1, RNF40, SNRNP70, MTA1, PBX1, TRIM11, S1PR1, NFIA, NCOA2, NR2F2, NFKBIB, RBM8A, SMARCB1, MET, STRAP, MKKS, PRKDC, MORF4L1, FKBP8, SMAD6, SF3B4, RPS6KB2, MED25, HSBP1, RBM15B, OTX1, KHSRP, SFPQ, ZNF664, ZNF598, NEDD4L, NR2F6, NFE2L3, PTK2B, SETD7, PTPA, F2RL1, RHOG, PLA2G10, RGS2, YAP1, RB1CC1, USP16, LEFTY1, TNFSF13, SLC9A1, SETD1B, SMYD3, HMGA1, SCRT2, ZFHX3, STAT1, PLA2G1B, PROX1, TET2, SMARCA2, FBXW11, SRCAP, TNIP2, MKNK2, MYC, TRAF7, MTA2, MAP2K3, MED12, RBM14, TGIF2, U2AF2, TRIM62, NKX6-1, OTUD7B, NSD3, SMARCD3, TRIB2, NOS1, VARS2, SOX8, LTF

Column: 13059_2019_1713_MOESM2_ESM.xlsx-PageRank_DN-Unnamed_55
Caption: regulatory changes that are invisible to current analytical approaches. Thus, we generated healthy and T**2**  MSigDB enrichments for gene sets with altered centrality. (XLSX 14300 kb)
Genes (92): NME2, TFE3, ZBTB16, TRIM11, NFKB2, TRIM24, ZFHX3, RTF1, SORBS3, SMO, NPNT, MAP2K3, ZBTB22, SRPK1, FBXW11, NPAS2, NOP2, PTPN22, PAWR, MECP2, TCF7L1, SFPQ, PRKD2, TFPT, RNF40, MYBL2, FZD5, NR2F6, RLIM, SETD7, TAF8, MET, TRIB2, TADA3, SF3B4, STAT1, SATB1, RBPJ, TARBP2, PLA2G1B, RBM39, LEPR, NFIA, RPS2, HSF1, MYBBP1A, MEGF8, TOP1, ZFP36, TCF3, TRIM8, YAP1, SMARCB1, SALL2, POLR2H, HNRNPR, SMARCD1, MNX1, SNRPA, RBX1, SCYL1, RBM14, SMG5, MAVS, PINK1, SMARCA2, PATZ1, TEAD4, MTA1, SPRED2, RB1CC1, NOS1, TRIM38, ZNF775, TRAF7, FGF10, SSB, NFYC, LGR4, NKX6-1, WWC1, MRTFB, XRCC6, SMYD3, STRAP, SUPT5H, MAP3K5, NCOA2, PROX1, NR5A2, SMARCD3, PTK2B

Column: 13059_2019_1713_MOESM2_ESM.xlsx-PageRank_DN-Unnamed_56
Caption: regulatory changes that are invisible to current analytical approaches. Thus, we generated healthy and T**2**  MSigDB enrichments for gene sets with altered centrality. (XLSX 14300 kb)
Genes (85): RAB27A, TAF11, SMAD1, NOS1, PAWR, TCF3, LSM14A, MYC, THRAP3, RNH1, TADA3, OTUD7B, SF3B4, TRIM62, MYBBP1A, PLA2G1B, SNRNP70, TET2, RBM39, MAP3K5, NFKB2, NFYC, RBM8A, ZNF785, MED1, MICAL2, YAP1, RAF1, PSMB10, HSBP1, TFPT, RBX1, RPS6KB2, SLC9A1, XRCC6, RUVBL2, NR2F6, STK16, PBX1, REL, MKKS, POM121, ZBTB7A, IFI16, SRPK1, ZNF205, ORC1, SATB1, SIRT6, SMYD3, MECP2, SMARCB1, NPNT, TARBP2, NFE2L3, TAF8, FZD2, MAF1, TAF6, PDPK1, TFAM, MAVS, TGIF2, FGF10, PRKDC, SMARCD3, TICAM1, NME2, SUB1, SORBS3, NKX6-1, RBPJ, SFPQ, WDR5, S1PR1, RGS2, TOP1, TIPARP, PROX1, ONECUT1, NFXL1, WWC1, ZMIZ2, SOX8, GMEB2

Column: 13059_2019_1713_MOESM2_ESM.xlsx-PageRank_DN-Unnamed_57
Caption: regulatory changes that are invisible to current analytical approaches. Thus, we generated healthy and T**2**  MSigDB enrichments for gene sets with altered centrality. (XLSX 14300 kb)
Genes (86): NUP85, RB1CC1, RBM14, REL, TSPAN8, NEDD4L, MAVS, ZBTB16, THRAP3, PRKD2, NR2F6, ZNF768, HSF1, RPL7, RLIM, ZNF513, NPNT, TRIM24, LTF, SRPK1, OTX1, TARS2, TOB2, SMYD3, ZNF219, SRCAP, TNIP2, NFIA, MYC, MLLT1, MET, NPAS2, NFKBIB, MPV17L2, TRADD, TEAD4, TOP1, TRIM8, TAF6, PINK1, SATB1, U2AF2, NFE2L3, RNF40, NCOA2, TET2, SCRT2, PSMB10, SOX8, SIX3, SCRT1, OTUD7B, RUVBL2, TADA3, SRSF9, NFYC, MAN2B1, OVOL1, NOS1, SMARCD1, TAF11, PTK2B, PDPK1, SCAP, SAV1, SCYL1, NFKBIL1, ZNF205, NKX6-1, MRTFA, FZD2, TNFRSF1B, TAF15, PATZ1, RNF41, RAF1, SMARCB1, RAB27A, FZD5, VTN, GREM2, SUPT5H, SMAD1, SPRED2, INPPL1, PKIG

Column: 13059_2019_1713_MOESM2_ESM.xlsx-PageRank_DN-Unnamed_58
Caption: regulatory changes that are invisible to current analytical approaches. Thus, we generated healthy and T**2**  MSigDB enrichments for gene sets with altered centrality. (XLSX 14300 kb)
Genes (81): SMG5, MRTFA, SRCAP, USP16, MAP2K3, NFKBIL1, TP53INP1, PARP10, PIM1, ZNF710, PBX1, RPL9, NFKB2, RPL39, YAP1, NFKBIB, THRAP3, SSB, SCAP, TOP1, TRADD, GTF2H4, ONECUT1, PTPN22, HCFC1, RAF1, RB1CC1, FZD5, SETD1B, TFPT, MECP2, TOB2, SRPK1, P2RY1, STK16, TNFSF13, NME2, OVOL1, TCF3, MTA1, SMYD3, PSMB10, MRTFB, PAWR, NFIA, STRAP, SATB1, SCRT2, VTN, PPRC1, TFE3, SETD7, SMAD6, RNF40, ZBTB16, RTF1, SEC16B, MNAT1, PTK2B, PRDM16, SMO, SMARCA2, TNIP2, ZNF362, TADA3, SUPT5H, IFI16, SMAD1, TRIM24, NR2F6, TRAF7, IRAK1, TAF8, NPNT, SMARCD3, NPAS2, MTA2, SIX3, OTUD7B, NKX6-1, ZNF208

Column: 13059_2019_1713_MOESM2_ESM.xlsx-PageRank_DN-Unnamed_59
Caption: regulatory changes that are invisible to current analytical approaches. Thus, we generated healthy and T**2**  MSigDB enrichments for gene sets with altered centrality. (XLSX 14300 kb)
Genes (78): XRCC6, RAB27A, PAWR, PIM1, TADA3, USP16, RBM14, TARBP2, IREB2, NFKBIL1, SETD7, SMARCA2, SFPQ, RPL7, PINK1, SCRT2, MNAT1, ZBTB16, RHOG, NKX6-1, PTK2B, NSD3, SMAD1, SMARCD3, SLC9A1, TOP1, NR2F6, SMARCB1, SIX3, WDR5, SORBS3, PRKDC, NOS1, SRPK1, PDPK1, MLLT1, NPAS2, PATZ1, TFAM, HIF1A, OTUD7B, NUP85, NCOA2, TRIB2, NR2F2, RBX1, NR5A2, MECP2, WWC1, ZNF598, GTF2IRD1, PLA2G10, PRDM16, MAP3K5, STRAP, TOB2, TRIM11, NFXL1, ZNF710, TAF11, SMAD6, YAP1, SMYD3, MYC, SAFB2, TRIM24, HCFC1, PTPN22, ZNF205, PKIG, TICAM1, NFKB2, VARS2, OTX1, TRIM38, IRAK1, RPLP0, TNIP2

Column: 13059_2019_1713_MOESM2_ESM.xlsx-PageRank_DN-Unnamed_60
Caption: regulatory changes that are invisible to current analytical approaches. Thus, we generated healthy and T**2**  MSigDB enrichments for gene sets with altered centrality. (XLSX 14300 kb)
Genes (75): PLA2G1B, SMO, BUD23, TRIB2, REL, TSKU, PCK1, PINK1, SMARCD3, TNFRSF1B, TADA3, MAVS, RAF1, NEDD4L, NFYC, POLR2H, ORC1, HGS, HMGA1, TP53INP1, PDPK1, TIPARP, NME2, TAF6, TRIM38, TOP1, OTX1, TBL1Y, NOS1, OTUD7B, ZBTB16, PRKD2, TNFSF13, MED12, OVOL1, IRF7, SUB1, PATZ1, SMARCD1, TRADD, NKX6-1, RPL9, SFPQ, MTA2, PBX1, STK16, TCF3, SPRED2, PTPN22, POFUT1, SORBS3, PRDM16, NPNT, NR5A2, UBXN2A, THRAP3, MNAT1, NFXL1, SAMHD1, IREB2, SEC16B, SMARCA2, RNF40, SMAD6, PSMB10, TET2, SIX3, MNT, SMARCB1, XRCC6, RPS6KB2, SUPT5H, MACROH2A2, ZFHX3, TRIM8

Column: 13059_2019_1713_MOESM2_ESM.xlsx-PageRank_DN-Unnamed_61
Caption: regulatory changes that are invisible to current analytical approaches. Thus, we generated healthy and T**2**  MSigDB enrichments for gene sets with altered centrality. (XLSX 14300 kb)
Genes (62): TOB2, NR2F6, RAF1, SNRPA, HAMP, PTPN22, RHOG, PIR, SETD7, PTPA, VTN, ZMIZ2, NOS1, PATZ1, SMAD1, HNRNPAB, SMARCD3, MKKS, XRCC6, MYBBP1A, JUN, MYBL2, USP21, TET2, NFYC, STAT1, TARBP2, TOP1, NPNT, PRKD2, TAF11, PCK1, SMO, HIF1A, RPLP0, TRIM24, PBX1, TAF8, IRF7, TRAF7, RB1CC1, U2AF2, TFE3, SOX8, TRIM62, OTX1, SIRT6, TNIP2, USP16, PROX1, MTA1, TADA3, PAWR, NKX6-1, RUVBL2, OVOL1, PINK1, ZBED6, PLA2G1B, SUPT5H, MED1, YAP1

Column: 13059_2019_1713_MOESM2_ESM.xlsx-PageRank_DN-Unnamed_62
Caption: regulatory changes that are invisible to current analytical approaches. Thus, we generated healthy and T**2**  MSigDB enrichments for gene sets with altered centrality. (XLSX 14300 kb)
Genes (63): RBPJ, PDPK1, USP21, TRIM8, SLC9A1, HCFC1, SRCAP, RNF40, TSPAN8, PSMB10, VTN, TCF3, SCYL1, TAF8, HSF1, SMYD3, TOP1, WDR5, MEGF8, PRKDC, POLDIP3, SIRT7, RBX1, YAP1, TRIM24, SPRED2, PPRC1, RPS2, TRIB2, OVOL1, TOB2, TAF15, PRKD2, PATZ1, HMGA1, NPNT, ZNF420, SCAP, TFPT, NKX6-1, ZBTB16, RB1CC1, POLD1, NR2F2, MRTFB, NUP85, TARS2, JUN, SOX8, POM121, TBL1Y, ZFP36, ZNF205, MYC, TAF6, RAF1, KANK2, RPS6KB2, POFUT1, SMARCB1, PTK2B, STRAP, SF3B4

Column: 13059_2019_1713_MOESM2_ESM.xlsx-PageRank_DN-Unnamed_63
Caption: regulatory changes that are invisible to current analytical approaches. Thus, we generated healthy and T**2**  MSigDB enrichments for gene sets with altered centrality. (XLSX 14300 kb)
Genes (60): MET, UBXN2A, RAF1, PRKDC, NME2, IFI16, TFAM, SMO, ZBTB16, RBM14, P2RY1, RTF1, RPS6KB2, PINK1, KANK2, PBX1, TADA3, VTN, POLR2H, PTK2B, SUB1, TRIM8, TICAM1, SMARCA2, NOS1, PROX1, WDR5, SFPQ, KAT5, TGIF2, SAV1, STAT1, HNRNPAB, PIR, NCOA2, USP16, HES6, PIM1, PRKD2, THRAP3, ZFHX3, PATZ1, WWC1, TRIM11, RB1CC1, TCF7L1, ZNF710, TEAD4, ZFP36, TCF3, MN1, TRIM38, REL, NR2F6, POU2AF1, TRIB2, SPRED2, SLC9A1, NR2F2, TOP1

Column: 13059_2019_1713_MOESM2_ESM.xlsx-PageRank_DN-Unnamed_64
Caption: regulatory changes that are invisible to current analytical approaches. Thus, we generated healthy and T**2**  MSigDB enrichments for gene sets with altered centrality. (XLSX 14300 kb)
Genes (57): TET2, NSD3, PLA2G1B, REL, SLC9A1, VTN, SMAD1, NR2F6, PNRC1, PTPN22, SMARCB1, TADA3, NPNT, ZNF768, SAMHD1, RBPJ, MNT, SFPQ, USP21, PTPA, NR5A2, HSF1, PROX1, HIF1A, MYC, RUVBL2, THRAP3, ZBED6, KDM5C, SRPK1, NFIA, POU2AF1, KAT5, SRCAP, U2AF2, STK16, TRIM24, YAP1, NOS1, TP53INP1, PBX1, PAWR, POLD1, IGF2, TNFSF13, TAF8, PSMB10, NPAS2, PRKD2, ZNF655, RLIM, TRADD, SAFB2, TGIF2, TICAM1, RBX1, RAB27A

Column: 13059_2019_1713_MOESM2_ESM.xlsx-PageRank_DN-Unnamed_65
Caption: regulatory changes that are invisible to current analytical approaches. Thus, we generated healthy and T**2**  MSigDB enrichments for gene sets with altered centrality. (XLSX 14300 kb)
Genes (53): OTX1, NR2F2, POLR2H, ILK, MYC, RNF41, PTK2B, TOP1, TRIM8, SMAD1, POU6F2, BUD23, PCK1, PTPA, TRIM11, LANCL2, TSKU, PRDM16, SMAD6, TGIF2, TNFRSF1B, SATB1, NPAS2, RGS2, NFKB2, TAF11, SAMHD1, ZBTB16, KDM5C, STAT1, HIRA, NCOA2, TARS2, SLC9A1, SUB1, PSMB10, PRKDC, IFI16, RTF1, PDPK1, RBPJ, NR5A2, POU2AF1, TRADD, VTN, SMARCB1, SMARCD1, SRPK1, RAF1, RALY, UBAP2, USP16, SCYL1

Column: 13059_2019_1713_MOESM2_ESM.xlsx-PageRank_DN-Unnamed_66
Caption: regulatory changes that are invisible to current analytical approaches. Thus, we generated healthy and T**2**  MSigDB enrichments for gene sets with altered centrality. (XLSX 14300 kb)
Genes (51): SMARCD3, SCRT2, P2RY1, SMO, PRKCSH, NOS1, TCF3, TNIP2, TRIM8, REL, TCF19, ZBTB7A, RBM8A, LEFTY1, SMARCB1, SAV1, NFYC, WDR5, TBL1Y, IRAK1, SMAD1, H1-2, PAWR, STK16, ILK, PTPN22, U2AF2, TOP1, SETD1B, SMYD3, OVOL1, NR2F6, PROX1, RBPJ, RTF1, PRKD2, NACC1, SALL2, PTK2B, WWC1, ZFHX3, PIM1, USP16, STRAP, RNH1, LANCL2, SNAPC5, PPRC1, YAP1, TSKU, USP21

Column: 13059_2019_1713_MOESM2_ESM.xlsx-PageRank_DN-Unnamed_67
Caption: regulatory changes that are invisible to current analytical approaches. Thus, we generated healthy and T**2**  MSigDB enrichments for gene sets with altered centrality. (XLSX 14300 kb)
Genes (51): SORBS3, PRKDC, PRKD2, PAWR, PRDM16, NPAS2, NCOA2, SMO, NR5A2, SIX3, RAF1, IRAK1, PATZ1, SF3B4, TARS2, TRIB2, SRPK1, PARP10, TP53INP1, BUD23, ZNF205, ZNF655, PINK1, IRF5, NKX6-1, UBAP2, TFAM, S1PR1, SUB1, RB1CC1, LEFTY1, NSD3, RBX1, RBPJ, PLA2G10, SNRPA, PDPK1, SCRT1, LGR4, USP21, YAP1, RUVBL2, RGS2, SCRT2, WDR5, SPRED2, SMYD3, TCF3, ZBTB16, HMGA1, SATB1

Column: 13059_2019_1713_MOESM2_ESM.xlsx-PageRank_DN-Unnamed_68
Caption: regulatory changes that are invisible to current analytical approaches. Thus, we generated healthy and T**2**  MSigDB enrichments for gene sets with altered centrality. (XLSX 14300 kb)
Genes (50): PLA2G1B, IRF5, TCF19, PDPK1, PTK2B, PSMB10, STK16, PIM1, TFE3, ONECUT1, PIWIL2, PKIG, RHOG, RBM14, TRIM24, RBPJ, REL, HSBP1, ZFHX3, NPNT, PROX1, BUD23, RPL39, ZBTB16, SRPK1, THRAP3, SRCAP, PBX1, MAF1, SAMHD1, VTN, PRKD2, NFKB2, IRF6, YAP1, SCRT2, SORBS3, NME2, TICAM1, SALL2, SCRT1, STAT1, SIRT6, SAV1, ZBTB22, RGS2, PAWR, SMAD6, SFPQ, LGR4

Column: 13059_2019_1713_MOESM2_ESM.xlsx-PageRank_DN-Unnamed_69
Caption: regulatory changes that are invisible to current analytical approaches. Thus, we generated healthy and T**2**  MSigDB enrichments for gene sets with altered centrality. (XLSX 14300 kb)
Genes (48): SALL2, STK16, TNFSF13, WDR5, NFKBIB, IRF6, PTK2B, RHOG, P2RY1, TNFRSF1B, ZFHX3, PRDM16, PLA2G1B, HSF1, TFAM, RUVBL2, RNF40, SRPK1, SIX3, ZBTB16, SFPQ, RNF41, MAF1, SRSF9, RTF1, ZNF219, VARS2, PROX1, SCRT1, TNIP2, MECP2, PDPK1, PIM1, PINK1, SCRT2, OTX1, SPRED2, TEAD4, XRCC6, RBPJ, TSKU, SATB1, TRIM24, NOS1, SNRNP70, PLA2G10, IRF7, PTPN22

Column: 13059_2019_1713_MOESM2_ESM.xlsx-PageRank_DN-Unnamed_70
Caption: regulatory changes that are invisible to current analytical approaches. Thus, we generated healthy and T**2**  MSigDB enrichments for gene sets with altered centrality. (XLSX 14300 kb)
Genes (49): VARS2, RUVBL2, MED1, ZNF362, ITGA6, NPAS2, NFKBIL1, SALL2, TRAF7, OVOL1, SLC9A1, TRIB2, RBM14, SSB, RALY, TICAM1, STAT1, ZNF768, PLA2G1B, RNF25, NSD3, TOP1, THRAP3, PROX1, SAV1, SUPT5H, SFPQ, RNF41, PIM1, XRCC6, RBX1, IRF7, IFI16, SCRT2, SIRT6, PTPN22, SNRPA, MECP2, YAP1, SATB1, TADA3, PTK2B, PTPA, ZFP36, ZBTB7A, SMAD1, PDPK1, RAF1, USP16

Column: 13059_2019_1713_MOESM2_ESM.xlsx-PageRank_DN-Unnamed_71
Caption: regulatory changes that are invisible to current analytical approaches. Thus, we generated healthy and T**2**  MSigDB enrichments for gene sets with altered centrality. (XLSX 14300 kb)
Genes (44): NPNT, VTN, TNFRSF1B, ZNF664, TADA3, SIX3, RBPJ, SRPK1, STRAP, RUVBL2, TICAM1, SMARCD3, ZNF598, ITGA6, RB1CC1, PINK1, RNF41, ELP1, USP21, SFPQ, SUB1, POLDIP3, TOB2, NFYC, SLC9A1, JUN, RAB27A, SATB1, SIRT6, ZFHX3, PRKD2, TRIB2, NSD3, PATZ1, POLR2H, PTPN22, MED25, SPRED2, SIRT7, MED1, PRKDC, SMAD1, S1PR1, THRAP3

Column: 13059_2019_1713_MOESM2_ESM.xlsx-PageRank_DN-Unnamed_72
Caption: regulatory changes that are invisible to current analytical approaches. Thus, we generated healthy and T**2**  MSigDB enrichments for gene sets with altered centrality. (XLSX 14300 kb)
Genes (44): SMAD1, NR5A2, NR2F2, TRIM24, MKKS, PTK2B, PRKDC, MED25, SAV1, ZBTB16, ILK, REL, SCAP, WWC1, PIWIL2, STAT1, SIRT7, SRSF9, RAF1, PTPA, TNIP2, SMAD6, PBX1, TNFRSF1B, SMO, RBM39, KAT5, SIX3, S1PR1, PLA2G1B, TAF11, RGS2, ZNF768, SMARCA2, SORBS3, TARBP2, ZBTB22, PRKD2, RBX1, JUN, ZNF219, TBL1Y, RPS2, TRADD

Column: 13059_2019_1713_MOESM2_ESM.xlsx-PageRank_DN-Unnamed_73
Caption: regulatory changes that are invisible to current analytical approaches. Thus, we generated healthy and T**2**  MSigDB enrichments for gene sets with altered centrality. (XLSX 14300 kb)
Genes (40): IRF5, TICAM1, TAF6, ZBTB45, SETD7, RNF40, ZFHX3, SMO, OLIG1, MNT, PRKD2, YAP1, SMAD6, SNAPC5, PFDN1, ONECUT1, SMARCA2, SIRT6, SMAD1, SSB, TCF7L1, SOX8, KAT5, TRIB2, PROX1, TNIP2, RAF1, ZNF444, S1PR1, RBPJ, SMARCD3, TRADD, SPRED2, SUPT5H, SCRT2, SLC9A1, PRKDC, RUVBL2, KLF6, PKIG

Column: 13059_2019_1713_MOESM2_ESM.xlsx-PageRank_DN-Unnamed_74
Caption: regulatory changes that are invisible to current analytical approaches. Thus, we generated healthy and T**2**  MSigDB enrichments for gene sets with altered centrality. (XLSX 14300 kb)
Genes (39): SMAD6, TCF3, TARBP2, TP53INP1, SMO, SAV1, ZMIZ2, SIX3, SORBS3, RB1CC1, WWC1, MORF4L1, PLA2G1B, STRAP, IRF7, TNFRSF1B, LBH, RHOG, ZFHX3, PTK2B, SMAD1, SMARCD1, SRSF9, PSMB10, PROX1, SFPQ, OTX1, KDM6A, ZSCAN21, STAT1, POU6F2, REL, RNF41, SMARCA2, ONECUT1, TAF11, TET2, SALL2, TRIM11

Column: 13059_2019_1713_MOESM2_ESM.xlsx-PageRank_DN-Unnamed_75
Caption: regulatory changes that are invisible to current analytical approaches. Thus, we generated healthy and T**2**  MSigDB enrichments for gene sets with altered centrality. (XLSX 14300 kb)
Genes (41): RPL39, TCF7L1, SUB1, TFAM, KLF6, ITGA6, ZNF704, SLC9A1, PTPN22, PSMB10, SMAD6, TOP1, SNRNP70, P2RY1, SIRT6, PTPA, ZNF362, MTA2, RLIM, PROX1, PTK2B, TRADD, SMARCD3, SOX8, YAP1, MTA1, LGR4, TEAD4, STK16, REL, TAF11, BUD23, SMARCB1, SORBS3, RPS2, ZNF667, STRAP, STAT1, SMAD1, SATB1, ORC1

Column: 13059_2019_1713_MOESM2_ESM.xlsx-PageRank_DN-Unnamed_76
Caption: regulatory changes that are invisible to current analytical approaches. Thus, we generated healthy and T**2**  MSigDB enrichments for gene sets with altered centrality. (XLSX 14300 kb)
Genes (41): SIRT7, LBH, PRKD2, SUPT5H, TGIF2, SLC9A1, RBPJ, ZNF524, SMAD6, S1PR1, SRCAP, SMARCB1, TAF8, MYBBP1A, RUVBL2, SMO, JUN, TAF6, SPRED2, SMYD3, MTA2, TICAM1, ZNF768, STAT1, OTUD7B, SUB1, LMNA, RTF1, TRAF7, SFPQ, PTPN22, SAV1, PTK2B, USP16, ZNF710, TFPT, TRIM38, STRAP, WDR5, RAF1, PATZ1

Column: 13059_2019_1713_MOESM2_ESM.xlsx-PageRank_DN-Unnamed_77
Caption: regulatory changes that are invisible to current analytical approaches. Thus, we generated healthy and T**2**  MSigDB enrichments for gene sets with altered centrality. (XLSX 14300 kb)
Genes (39): TRIM38, SUPT5H, TAF15, OVOL1, SMO, KANK2, TOP1, TGIF2, MYBBP1A, TNFRSF1B, RAF1, SMAD6, ZNF664, TCF3, SRPK1, RB1CC1, SFPQ, PTPN22, SOX8, SCRT2, SMARCA2, SMARCB1, PBX1, ZBTB16, TICAM1, TSKU, MYC, ZNF865, S1PR1, REL, SIX3, ZSCAN21, PRKDC, STRAP, LGR4, TAF11, SAMHD1, LTF, USP21

Column: 13059_2019_1713_MOESM2_ESM.xlsx-PageRank_DN-Unnamed_78
Caption: regulatory changes that are invisible to current analytical approaches. Thus, we generated healthy and T**2**  MSigDB enrichments for gene sets with altered centrality. (XLSX 14300 kb)
Genes (34): NACC1, TFPT, BUD23, TFE3, SFPQ, TNFRSF1B, PATZ1, SALL2, TAF15, TCF3, RBM14, SMARCA2, PROX1, RGS2, ZNF775, STAT1, TRIM24, THRAP3, SIX3, SMARCB1, TAF11, SMAD1, PCK1, TSPAN8, SATB1, MYC, RAF1, KAT5, LMNA, TRIM62, RBPJ, TNIP2, TARBP2, MAML1

Column: 13059_2019_1713_MOESM2_ESM.xlsx-PageRank_DN-Unnamed_79
Caption: regulatory changes that are invisible to current analytical approaches. Thus, we generated healthy and T**2**  MSigDB enrichments for gene sets with altered centrality. (XLSX 14300 kb)
Genes (34): RUVBL2, VTN, TAF15, RB1CC1, WDR5, TGIF2, SMAD6, TCF3, RNF41, KIAA1958, NACC1, NCOA2, TFE3, TRIM38, U2AF2, PLA2G1B, MAP2K3, TICAM1, REL, LTF, TNFRSF1B, TIPARP, SLC9A1, TARS2, SMARCB1, TAF6, TRIM8, SATB1, PIM1, TOB2, PSMB10, SIRT6, TNIP2, SMARCD3

Column: 13059_2019_1713_MOESM2_ESM.xlsx-PageRank_DN-Unnamed_80
Caption: regulatory changes that are invisible to current analytical approaches. Thus, we generated healthy and T**2**  MSigDB enrichments for gene sets with altered centrality. (XLSX 14300 kb)
Genes (37): TCF7L1, TSPAN8, VTN, TNIP2, TFAM, TOP1, PNRC1, NCOA2, RNF40, XRCC6, SMARCB1, TRADD, MAML1, WWC1, SMAD1, SMAD6, SMO, KLF6, SLC9A1, SMARCD1, NEDD4L, SAMHD1, SMARCA2, TOB2, S1PR1, PTK2B, PPRC1, TGIF2, MAVS, TICAM1, SIRT6, TAF8, TP53INP1, TEAD4, SCRT1, SRPK1, NSD3

Column: 13059_2019_1713_MOESM2_ESM.xlsx-PageRank_DN-Unnamed_81
Caption: regulatory changes that are invisible to current analytical approaches. Thus, we generated healthy and T**2**  MSigDB enrichments for gene sets with altered centrality. (XLSX 14300 kb)
Genes (34): NEDD4L, SFPQ, SMARCD3, MECP2, WWC1, THRAP3, MAP2K3, TRADD, TFAM, U2AF2, XRCC6, ZBTB16, RPS6KB2, TNFSF13, PRKD2, SCRT2, TFE3, LEFTY1, YAP1, STAT1, SLC9A1, SMG5, TRIM8, TEAD4, SMAD6, PTPN22, SOX8, TGIF2, TRAF7, POFUT1, TP53INP1, TRIB2, SMO, NFE2L3

Column: 13059_2019_1713_MOESM2_ESM.xlsx-PageRank_DN-Unnamed_82
Caption: regulatory changes that are invisible to current analytical approaches. Thus, we generated healthy and T**2**  MSigDB enrichments for gene sets with altered centrality. (XLSX 14300 kb)
Genes (34): NFE2L3, TCF3, VTN, SMG5, MED1, LMNA, SIX3, RAF1, YAP1, SMAD1, THRAP3, NFIA, SMYD3, TOB2, TRIM38, POLDIP3, SLC9A1, TGIF2, USP16, TOP1, MAVS, ZBTB16, TRIM11, ZBTB7A, SOX8, TFAM, RTF1, STAT1, TFE3, TRAF7, TSKU, TICAM1, PRKDC, TEAD4

Column: 13059_2019_1713_MOESM2_ESM.xlsx-PageRank_DN-Unnamed_83
Caption: regulatory changes that are invisible to current analytical approaches. Thus, we generated healthy and T**2**  MSigDB enrichments for gene sets with altered centrality. (XLSX 14300 kb)
Genes (32): MAML1, TRIM62, STAT1, THRAP3, TRIB2, MECP2, SMARCB1, TOP1, RB1CC1, TNFSF13, SOX8, TRADD, RUVBL2, NFKB2, TFE3, TICAM1, NFIA, ZNF205, SORBS3, SMYD3, TIPARP, ZFHX3, XRCC6, U2AF2, STRAP, TFAM, MED10, SMAD6, PROX1, TET2, SMAD1, POLR2H
